Paper: PMC10695333
Source: Rummagene, which extracts columns of genes from supplementary tables. Genes are given as human symbols even where the study used another organism, and not in the table's order.

Column: cji-47-10-s001.xlsx-40_gene_1_vs_other_TC-Gene; cji-47-10-s001.xlsx-80_genes_10_vs_others_TC-Gene; cji-47-10-s001.xlsx-80_genes_1_vs_others_IC-Gene; cji-47-10-s001.xlsx-70_genes_10_vs_others_IC-Gene; cji-47-10-s001.xlsx-55_genes_1_vs_others_TPS-Gene; and 2 more
Caption: SUPPLEMENTARY MATERIAL
Genes (1349): NEDD4, MAP3K6, NSD3, TNC, TIAM1, FGF14, RAC2, RELN, WNT11, SHC2, TPD52L2, HSPA5, TERF2, PTCH1, RET, LRRK2, KLK7, IFRD1, DNMT1, ATG5, DDX5, PPP2R1A, CDK12, POT1, TNF, PTPRR, AURKA, ZMIZ1, ELN, RREB1, TCEA1, HSPA2, ETS1, BRSK1, DLL3, SSX2, NFE2L2, JAK2, BICC1, IGF1R, RPN1, CD79B, COX6C, EED, WNT6, ENPP2, ID1, NEURL1, CEP85L, BHLHE22, PICALM, NOTCH4, KRAS, GOSR1, ACVR1B, TPM4, EGR4, SPRY4, MAP2K7, EPC1, NCOA3, TTL, PRMT8, GFAP, ZBTB16, EPHB1, ACVR2A, U2AF2, MAD2L1, LRP1B, NUTM2A, HDAC6, POMGNT1, MBTD1, PHB1, TP63, WASF2, TLR4, PDGFB, SIK3, WT1, AK5, THRAP3, GSK3B, ASTN2, MRTFA, EPHA5, XPA, TCTA, RAC1, ZNF444, IL13, SYK, PTGS2, CDC14B, MEN1, MSH2, HSP90AB1, TGFB2, COL6A3, PAX5, BORCS8-MEF2B, MADD, CSNK1G2, TACC2, SORBS2, FGF13, DIS3L2, TET1, KDR, IL7R, ZNF331, PLAG1, GNA12, RASAL1, USP6, PHF6, RERG, TACC3, CDK1, EEFSEC, HEY1, COL1A1, WNT8B, CFAP68, NIN, KALRN, CDK7, GMPS, NFKB1, APH1A, AXIN1, PRF1, CIITA, FBN2, H1-2, CAPZB, TNFAIP3, PRSS8, WNT16, ROBO2, FOSB, CDKN2D, SDHB, PAPPA, CEP57, FBXO11, NAB2, TCF7L2, EPO, SBDS, APLP2, IKZF1, STK11, CREB1, MEAF6, KCNB1, MLH1, ZNF207, TEAD1, IL6, TNFRSF6B, HDAC3, TGFBI, EIF4A2, IKBKB, RECQL4, EXT1, SRRM3, CENPU, FZD7, ZNF585B, IRS4, BIVM-ERCC5, ARRDC4, RABEP1, TFPT, PPP3CA, DNM1, DICER1, WDR70, MAP3K14, MMP7, SSX4B, XPO1, MALT1, TMPRSS2, DDX20, STAT4, MITF, C2CD2L, ST6GAL1, FEV, MIPOL1, LRIG3, NOS3, RALGDS, TGFBR2, ZMYND11, CDC50A, FIP1L1, HUWE1, CCK, SRSF2, PPP2CB, BDNF, FBXO31, MAML1, PDCD11, PTPRA, RTEL1, GTSE1, POLR2H, IRF1, NUTM1, SRF, ITGA8, KAT2B, LINGO2, CCND3, EGF, LYL1, IL15, BCORL1, LNP1, MNX1, SOCS2, ITPKA, HOXC13, ERCC5, FLNC, NGFR, CSF1, CDKL5, MAP3K1, NSD2, KMT2C, PPM1D, SDHD, MYH9, RHOD, LTBP1, ZIC2, SMARCA5, ERCC6, RPN2, NKX2-1, PER1, LRRC7, BCL11A, GRB10, SULF1, RHOH, GPR34, AKT3, CHEK2, RGS7, AFDN, RTN3, CD8A, MYC, CHL1, PLA2G5, PPFIA2, IFNG, SMC1A, ADD3, PRKCG, SUFU, CTRB2, DCLK2, TTK, INPP5D, CIC, CNTRL, FANCB, NCSTN, PRKDC, PPFIBP1, SFRP4, AKAP9, TOP1, CD74, CSF1R, SH2D5, HAS2, ZNF217, RAC3, TLX3, PSD3, SOX11, STAT3, FCRL4, BARD1, BAG4, LMO1, IRAG2, HOXD9, CNOT2, PRRX1, HOXA13, ZNF384, WDFY3, ATP8A2, SLC45A3, NOTCH3, PIK3CG, PIMREG, RRM1, HOXA9, NIPBL, EGR2, ACVR1C, ERCC1, CACNA1G, MECOM, ASPH, CCDC88C, PIK3CA, NUP107, SMAD4, NR6A1, POLD4, UFC1, ALK, MUC1, AKR1C3, BCL7A, PCSK7, TRAF3, PML, RUNX1T1, CENPF, RAD51, KAT6B, CAD, GRHPR, HOXA10, CTSA, TSHR, TIRAP, BCL2L1, LYN, DCN, DKK2, CCT6B, DAXX, CRLF2, SPP1, OLR1, RICTOR, USP7, SFPQ, DUSP26, H1-3, TRIM24, GLI3, RANBP17, CLTC, FGF4, KSR1, FOS, CCN6, BTLA, MAX, PAK5, KDM5A, AK2, ATP1B4, MAP2K6, ZFTA, NBR1, EGR1, CCL2, MAPRE1, CAV1, OGA, ZNF521, PC, DDX6, MAP2K5, RMI2, BIRC3, SH3GL2, AFF4, LRRC37B, HES5, FRS2, TACC1, DGKZ, SERPINF1, ERG, NUP93, TPM3, MLLT10, FHIT, BRAF, PAK3, ATG13, ROBO1, CDK8, BCL11B, ADGRA2, HIF1A, JAZF1, PHOX2B, NFATC1, PRKACA, PPP1CB, CHD2, FBXW7, YAP1, ARHGAP20, SLC66A3, CDC73, PRKG2, CD79A, NR3C1, NOD1, TP53, FSTL3, SDHAF2, NCOA1, SSX1, EXT2, EGR3, CD44, TGFB3, BACH1, ALDOC, EPHA7, RASGRP1, AKT2, PRICKLE1, GSTT1, AHRR, HIPK1, LFNG, STX5, UBE2C, CAPRIN1, AHCYL1, FANCD2, PPP3CB, IKZF3, RPS6KA3, CYP2C19, GRID1, MNAT1, H2BC12, SPTAN1, EDIL3, ERCC2, SSBP2, ADGRG7, GHR, SH3D19, ERLIN2, SOCS1, AMER1, H3-3A, AHR, HOOK3, CDKN2B, PRKCA, MRE11, JARID2, AIP, MCL1, PIK3R1, LRPPRC, IDH1, CEBPB, FASLG, XIAP, NPM1, FANCF, CPS1, PCLO, RPTOR, ZNF687, WWTR1, SPOP, FOXP1, SGK1, ERBB2, H4C9, CDH11, CDH1, ID4, DDIT3, HOXD13, STYK1, DNAJB1, SS18, CD22, BRCA2, CDC42, CD28, DDB2, NCOA2, VCAM1, CCNB3, SMARCA4, WNT3, CLTA, PTPRK, CDC14A, ABL2, ZMYM3, LMBRD1, COMMD1, COG5, FGF10, ANGPT1, RASGEF1A, USP16, TOP2A, COL9A3, CEBPE, ELF4, DGKB, NGF, SDHA, CILK1, ARFRP1, BKGD, REEP3, OMD, WNT4, MAP2K2, FGFR1, CD19, CTNNA1, SLC7A5, ZFPM2, LAMA5, CARMIL2, CDK5RAP2, SOCS3, FANCM, CARS1, NF1, CDKN1C, BRIP1, PTPN6, CEP170B, ARNT, HDAC4, S1PR2, BCR, SARNP, LCP1, ARHGEF12, FGFR4, STAT5A, ELP2, AKAP12, TRAF5, PLEKHM2, BRD4, BAZ2A, MACROD1, ERBB3, PBRM1, SET, KIF5B, PPP1R13L, MAPK3, MB21D2, BCL6, HSPA1B, CRTC3, CCND1, TRAF2, DKK4, PTTG1, ITGA5, SMAD2, PASK, AFF1, UTP4, INPP5A, ETV4, RRM2B, FAS, ITGA7, EPHB6, ETV1, TMT1B, SIN3A, TAL2, RASGRF1, CHMP2B, MTCP1, RAD51B, TPR, GNA13, PHF1, CCND2, SUV39H2, BCAS4, NSD1, PDGFRA, MDH1, DUSP9, BCAS3, MED12, CARD11, BRWD3, PRDM1, LASP1, RBM6, VEGFD, CRTC1, PPP3CC, PSIP1, TRIM27, ELL, NCOA4, FHL2, GOPC, ESR1, BAX, RCOR1, MET, HMGA2, MDM4, PDGFA, ERCC4, PAK1, GDF6, PRKAR1A, MYBL1, WNT10B, FLT3LG, APOD, ERBB4, GADD45B, MIB1, HMGA1, DKK1, KDSR, DPM1, HES1, EYA1, RTL8B, H2AC6, NKX2-5, FGF23, BCL10, CREB3L2, TUSC3, EMSY, USP5, HDAC1, LHFPL6, EGFR, DST, TENM1, MAPK9, BIN1, FOXO1, LOX, SH3GL1, CEBPD, DLEC1, TPO, CDKN1A, GOT1, GOLGA5, SLX4, HSPA4, MSH3, FRYL, MDM2, MAP2K4, BUB1B, CACNA1F, NTRK2, IL2, LPXN, EML4, DRC9, PPP2R2B, ZMYM2, SFRP2, MDC1, ABL1, NONO, DNMT3A, PDK1, HECW1, CEBPA, LGALS3, SMC3, CBLB, XPC, SS18L1, ATF3, PLA2G2A, ASMTL, MYO1F, RCSD1, JAG2, DNM3, CTNNB1, EML1, IRF8, MAGED1, IRS1, SDC4, SORT1, KPNB1, CAMK2A, EBF1, ACSL6, PCM1, IGF1, ADM, SETD7, NFKBIA, RAD50, CDK9, GSN, TLX1, HOXD11, MLLT6, ZFP64, FZD8, SUGP2, LMO2, IGFBP3, CBLC, INHBA, BLM, AHI1, FANCA, FUT1, HOXA11, CSF3, TSC1, ETV5, CAMK2G, NCOR2, MAP3K7, KAT6A, KDM2B, RYR3, KTN1, THADA, FGF6, CREBBP, PAX3, ATIC, BRD3, CNTN1, RPA3, NAPA, FUS, NR4A3, PTK7, CYFIP2, WEE1, NUMA1, SMARCB1, MPL, SKP2, VEGFA, LPAR1, ETS2, FOSL1, SEC31A, SGPP2, CHD6, SLC1A2, RNF43, FZD3, SHTN1, RAD21, AURKB, CDK6, NAV3, LHX4, PSMD2, IL13RA2, METTL18, AKT1, CCAR2, SMO, SIRT1, CLTCL1, TSC2, DOCK1, ZC3H7B, PPP2R1B, PRDM16, SF3B1, TRPS1, CKS1B, NFKB2, TFG, GATA1, MAPK8IP2, FLT3, IKBKE, ACSBG1, GABRG2, SOS1, COL11A1, TNFRSF14, PRKCB, CBFA2T3, PRDM7, HIPK2, LRRC59, PDE4DIP, CHEK1, PTPA, NDUFAF1, FOXO4, AMH, GTF2I, CYP1B1, EZR, IL21R, CASP3, CRADD, CTDSP2, AR, CAMTA1, CCNB1IP1, WNT5B, EDNRB, MTUS2, MRTFB, SNX29, WNT2B, WIF1, AKAP6, SH3BP1, MLLT11, AGR3, KDM4C, EIF4E, CREB3L1, NTF4, ABCC3, EYA2, KMT2D, IL1RAP, YPEL5, SUZ12, PRRX2, ITGAV, DUSP2, JUN, ELK4, CIT, CBL, ARID2, PTCRA, WDR90, STAT1, BCL3, BCL2, MAP2K1, GANAB, CTRB1, CHCHD7, PPP1R13B, TNFRSF10D, EPCAM, NACA, PBX1, YY1AP1, ERCC3, ATRX, FLT1, FZD10, CSNK2A1, PIM1, ZFYVE19, POSTN, CDK4, FGF1, DNM2, JAK3, NDRG1, KLHL6, IBSP, KMT2B, U2AF1, HSPA1A, H1-4, IL1B, TRIM33, GAB1, CHST11, FGF3, ATR, ATF1, SP1, CHUK, VTI1A, H2AC11, SMAD6, PTK2B, AFF3, EP400, LRP5, SMAP1, DTX1, KIAA1549, MTOR, PMS1, SPEN, IL1R1, KMT2A, SSX4, SPRY2, WDCP, NRAS, IL3, TAF15, HOXC11, GRM1, EPHA2, TCF3, HDAC7, RPS6KA2, RAF1, RPS6KA1, HTRA1, PRKACG, CCNG1, ASXL1, INPP4B, MFNG, TAF1, TGFBR3, BRD1, CAMK2B, EP300, PDGFRB, INPP4A, CCDC6, CD274, TBL1XR1, ALDH1A1, FNBP1, MMP9, PCBP1, NFATC2, WWOX, LAMA1, MYD88, TNFRSF10B, ARID1A, OLIG1, PTPN11, CHN1, KEAP1, PCNA, CXCL8, GAS7, RNF213, RANBP2, SPECC1, CTCF, ANKRD28, STRN, MSH6, POU2AF1, TAL1, ATM, HSP90AA1, MAGEE1, EPS15, ID3, TYK2, FZD6, OFD1, CNBP, RHBDF2, DDX3X, LIFR, PPARGC1A, RUNX2, GRB2, BTK, HHEX, DOT1L, SOD2, CLP1, TFE3, PIK3CD, GRIN2B, KDM6A, PAFAH1B2, PLCG2, NUTM2B, TFAP2A, CD36, FH, SPTBN1, GNAS, RAD52, PAK6, PDGFD, H2AX, ELOVL2, FGF19, DMRTA2, XRCC6, TAOK1, DLL1, ECT2L, DTX4, EPHA3, RAD51C, WSB1, ASPSCR1, POLD1, ACACA, GPHN, ABLIM1, E2F1, MAP2K3, GBP2, CXXC4, FGFR2, DDR2, P2RY8, LEFTY2, XBP1, ZRSR2, FANCG, PHF23, VEGFC, PPP4C, LEF1, NTRK3, SCN8A, CARM1, UBE2B, MYCL, MKI67, FRMPD4, NODAL, LGR5, H2BC11, FOXO3, ARHGEF7, NTF3, BMP4, FOXL2, KIAA0232, CCNA2, KANK1, AXL, CSF3R, PLAU, DPYD, GLI1, RPS21, BACH2, POU5F1, FLCN, MAPK8, TAFA5, PPARG, MEF2D, GRIN2A, MAP2, PTK2, CD70, RBM15, MUTYH, RUNX1, SERP2, VGLL3, CBFB, CKB, PRMT1, GATA6, SERPINE1, PIK3CB, MSN, ARIH2, HEPH, DDX39B, DUSP22, SMARCA1, CD58, FGF9, MEF2C, MLLT3, PLPP3, NDC80, SOX2, NUP98, BAP1, PRCC, TET2, TFEB, CANT1, FCGBP, FZD2, DDX10, SLC34A2, IGFBP2, CPNE1, LMO7, DLL4, CRKL, FLI1, ITK, PPP3R1, STAT6, HMGB1, MBNL1, PTBP1, SNW1, PI4KA, ACER1, FANCI, FRK, OLIG2, MLLT1, FGF2, STAT5B, ICAM1, NF2, FANCC, TEAD3, MAPK1, DACH1, SHC1, SDHC, ZNF24, MYB, SNCG, ARAF, SSX2B, SRSF3, CEP43, PRKCD, IRS2, SMAD3, RHOA, H2AC16, THBS1, PFDN5, KDM1A, ARHGAP26, GNAQ, GNG4, IKZF2, CPSF6, KNL1, VHL, WNT7B, TEC, DUX4, MAML2, PSEN1, RARA, PLCB1, NOTCH1, TFDP1, TEAD2, ALDH2, CASP8, MSI2, TNFRSF11A, CMKLR1, PROM1, GIT2, MELK, BTG1, FGF8, ZNF703, HOXA3, SQSTM1, YWHAE, CDKN2A, BCL2A1, PEG3, TLL2, CDK2, TERF1, SRC, HDAC2, ATL1, CHIC2, BTBD18, SRGAP3, SNAPC3, GID4, AUTS2, CUX1, PTEN, CDC25C, NCKIPSD, CIP2A, EPOR, BTG2, FANCL, MYH11, RASGRF2, CASP7, CDX1, LHX2, ATRNL1, SP3, IRF2BP2, SETD2, KDM5C, ACE, DIRAS3, STAG2, TP73, EPHA10, EZH2, ABI1, PPP3R2, IDH2, CCDC28A, TMEM127, CTNND2, ANLN, HRAS, NPM2, MYCN, MATK, H3C2, ZC3H7A, MGMT, CDKN2C, NDE1, BCL2L2, CXCR4, TOP2B, RCHY1, MN1, FEN1, ROS1, COL1A2, ACSL3, BRCA1, H2AC17, EWSR1, WDR18, PTPRO, APC, UFM1, WRN, DGKI, FLT4, RAD51D, GRM3, TRHDE, DEK, YTHDF2, HIP1, PKM, POFUT1, TP53BP1, GAS1, ERC1, BCOR, TEAD4, NOTCH2, BIRC6, HERPUD1, GNA11, BMPR1A, WDR1, FGFR1OP2, NTRK1, FCGR2B, LPP, CDC25A, NBN, SLCO1B3, NUP214, FAF1, PAX7, XKR3, KLF4, TYMS, HNRNPA2B1, PIK3R2, POM121, PMS2, TMEM230, ETV6, PATZ1, PLCB4, NT5C2, COL3A1, RAP1GDS1, CACNA2D3, ACKR3, TRIP11, TENT5C, PTPN2, RPL22, SNX9, HNF1A, WNT10A, FLNA, HLF, PALB2, BCL9, DAB2IP, PLAT, FLYWCH1, H2BC17, PAG1, RELA, EXOSC6, PLCG1, JAK1, DMRT1, TERT, MLF1, CDKN1B, CTLA4, GNAI1, CCNE1, NFIB, STIL, DACH2, CYLD, RB1, USP42, TCF12, MYO18A, IL12RB2, FANCE, HGF, GATA2, HDAC5, SETBP1, TAFA2, BAIAP2L1, MEF2B
